Paper: PMC9385668
Source: Rummagene, which extracts columns of genes from supplementary tables. Genes are given as human symbols even where the study used another organism, and not in the table's order.

Column: 42003_2022_3777_MOESM3_ESM.xlsx-Sheet1-Symbol
Caption: potential germline mutation from variant calling. Below this threshold, variants were further filtered if (**1**)  Supplementary Data 1
Genes (17): TET2, IDH1, PTPN11, IDH2, FLT3, DNMT3A, PHF6, KIT, RUNX1, ABL1, SETBP1, TP53, BCOR, ETV6, ASXL1, JAK2, CBL
